Paper: PMC12830369
Source: Rummagene, which extracts columns of genes from supplementary tables. Genes are given as human symbols even where the study used another organism, and not in the table's order.

Column: JCMM-30-e71032.nxml-TABLE_1-Submit; JCMM-30-e71032.nxml-TABLE_1-Gene
Genes (6): ARID2 SMARCC1 SMARCA4 ARID1A SMARCA2 SMARCB1
